Paper: PMC5785080
Gene lists read by software from the paper's tables and supplementary files (Rummagene). Names were converted to human gene symbols, whatever the organism studied; row order is not kept.

Column: v1.xml-TABLE_2-Unnamed_0
Genes (18): NFE2L2 TP63 CCND1 TGFBR2 NSD1 FAT1 HRAS MMUT CDKN2A CASP8 EGFR TP53 AJUBA NOTCH1 NOTCH2 PIK3CA KEAP1 FBXW7
